Paper: PMC9940865
Source: Rummagene, which extracts columns of genes from supplementary tables. Genes are given as human symbols even where the study used another organism, and not in the table's order.

Column: koac333_supplementary_data.xlsx-Putative_r-protein_orthologues-r-protein_family
Caption: intend will serve as a template to guide future plant genome annotations (Figure 1; **Supplemental Data Set S1**)  Click here for additional data file
Genes (127): DAP3 FAU MRPL1 MRPL10 MRPL11 MRPL12 MRPL13 MRPL14 MRPL15 MRPL16 MRPL17 MRPL18 MRPL19 MRPL2 MRPL20 MRPL21 MRPL22 MRPL23 MRPL24 MRPL27 MRPL28 MRPL3 MRPL30 MRPL33 MRPL36 MRPL4 MRPL40 MRPL41 MRPL43 MRPL46 MRPL47 MRPL53 MRPL54 MRPL55 MRPL9 MRPS10 MRPS11 MRPS14 MRPS15 MRPS16 MRPS17 MRPS18C MRPS2 MRPS21 MRPS22 MRPS23 MRPS33 MRPS34 MRPS35 MRPS5 MRPS6 MRPS9 RACK1 RPL10 RPL10A RPL11 RPL12 RPL13 RPL13A RPL14 RPL15 RPL17 RPL18 RPL18A RPL19 RPL21 RPL22 RPL23 RPL23A RPL26 RPL27 RPL27A RPL28 RPL29 RPL3 RPL30 RPL31 RPL32 RPL34 RPL35 RPL35A RPL36 RPL36A RPL37 RPL37A RPL38 RPL39 RPL4 RPL41 RPL5 RPL6 RPL7 RPL7A RPL8 RPL9 RPLP0 RPS10 RPS11 RPS12 RPS13 RPS14 RPS15 RPS15A RPS16 RPS17 RPS18 RPS19 RPS2 RPS20 RPS21 RPS23 RPS24 RPS25 RPS26 RPS27 RPS27A RPS28 RPS29 RPS3 RPS3A RPS4X RPS5 RPS6 RPS7 RPS8 RPS9 RPSA
